Paper: PMC2890251
Gene lists read by software from the paper's tables and supplementary files (Rummagene). Names were converted to human gene symbols, whatever the organism studied; row order is not kept.

Column: v1.xml-Table_2-gene
Genes (12): BCL2, BCL6, CD70, FASLG, IL10, IL1R1, IL4R, IL6, LMO2, TNFRSF10A, TNFSF10, WRN
